Source: Rummagene, which extracts columns of genes from supplementary tables. Genes are given as human symbols even where the study used another organism, and not in the table's order.

Genes (8): ATM BRAF GNAS KRAS NRAS PIK3CA RNF43 TP53
Column: v1.xml-Table_6-Examined_gene

Paper: PMC13548538
